Paper: PMC11594355
Source: Rummagene, which extracts columns of genes from supplementary tables. Genes are given as human symbols even where the study used another organism, and not in the table's order.

Column: ijms-25-12405.nxml-Table_1-Gene
Genes (12): LAMTOR5 GMDS HBA2 SCGB1D1 HP GSTT2B HRG FGG HBB ANXA4 APOC3 SCGB2A1
